Paper: PMC1868596
Gene lists read by software from the paper's tables and supplementary files (Rummagene). Names were converted to human gene symbols, whatever the organism studied; row order is not kept.

Column: pone.0000473.s005.xls-H122_down_functions_27_07-Unnamed_5
Caption: A total number of 140 transcripts were down-regulated by anti-UL122 antibodies (**Table S4**)  Genes down-regulated by anti-UL122 antibodies.(0.03 MB XLS)  Click here for additional data file
Genes (100): ACAT2, ADAMTS1, ADGRG6, ALDH1A1, ARHGDIA, ATAD2, CALR, CCL23, CCNE2, CDC6, CTSZ, CYP51A1, DACH1, DHCR24, DHCR7, DICER1, DKK1, DLC1, DNAJB4, DUSP7, ELOVL6, EPS8, FAM149B1, FASN, FKBP1A, GMNN, GPRC5A, GTSE1, HAPLN1, HMGCR, HMGCS1, HMOX1, IDI1, IGFBP3, INSIG1, KCNAB1, KIF11, KTN1, LDLR, LRP8, LRRC17, MAD2L1, MALL, MARCHF6, MAZ, MBNL1, MCM10, MCM4, MGAT2, MSMO1, MTCL1, MYOF, MYRIP, NMT2, NOS3, NUP98, PBK, PCDH17, PCDH7, PDLIM5, PHACTR2, PKM, PLAC8, PLAGL1, PLCL1, PLPP3, POLG, POU4F1, PRKACB, PTBP1, PTHLH, RGS4, RRM1, RRM2, RUFY2, RUNX1T1, SC5D, SCD, SDC2, SERPINB2, SLC20A1, SLC26A2, SLIT2, SNCA, SQLE, STEAP1, SYNM, TGM2, THBD, TLN1, TMEM97, TOX, TPR, TTC3, USP1, VEZF1, WSB1, YWHAE, ZMYND8, ZWINT

Column: pone.0000473.s002.xls-H28_UP-Unnamed_5
Caption: of vascular damage in atherosclerosis. Anti-US28 peptide antibodies up-regulated 907 transcripts (Table 1 and **Table S1**)  Genes up-regulated by anti-US28 antibodies.(0.17 MB XLS)  Click here for additional data file
Genes (574): ABCA1, ABCD3, ABCG1, ACSL3, ACTA2, ADAM17, ADAM20, ADD3, AGO3, AHCYL1, AIMP2, AK3, AKAP13, ALDH1A2, ALDH6A1, ALMS1, ANKRD11, ANKRD36B, AP1S2, APLP2, APOBEC3C, AQR, ARF6, ARHGEF3, ARL5A, ARMCX3, ARPC2, ASF1A, ASRGL1, ATF6, ATP1B1, ATP6V0E1, ATP6V1A, ATP7A, ATP8B1, ATRX, ATXN1, AZIN1, BAZ1A, BCAT1, BCL7A, BFAR, BPTF, BRD2, BRD3, BRD4, BTF3, BTG1, C6orf62, CALM1, CALR, CARM1, CASP6, CASP7, CAST, CBLB, CCDC90B, CCL2, CCL20, CCL23, CCND1, CCNI, CCNT1, CCR3, CD1E, CD44, CD47, CDC14A, CDC42, CDC42BPA, CDH6, CELF2, CEP350, CEP68, CERT1, CES2, CFLAR, CGA, CHL1, CIITA, CMTM6, CNOT2, CNOT4, CNOT7, COPA, COX5B, CREB1, CRK, CSE1L, CSNK1E, CSNK2A1, CTBP1, CTSB, CXCL1, CXCL2, CXCL3, CXCR4, CYB561, CYFIP2, CYP3A4, DAB2, DAPP1, DBT, DCAF7, DCLRE1C, DCP1A, DDX17, DESI2, DFFA, DHX9, DICER1, DIP2C, DLC1, DLG1, DNAJC3, DUSP4, DYNC1LI2, EBP, EEF1D, EFNB2, EGFR, EIF2S1, EIF4A1, EIF4B, EIF5, EIF5A, EIF5B, ELF1, ELOVL5, ENC1, ENPP1, ENTPD5, EPHA4, EPRS1, ERAP1, ERC1, ESF1, ETS2, F11R, FBLN1, FBXO11, FBXO21, FBXO9, FBXW7, FCF1, FCGBP, FERMT2, FEZ2, FGFR1, FICD, FKBP14, FLRT2, FOXO3, FRYL, FTL, FZD5, G3BP1, GABRA3, GALNT6, GAS2, GAS7, GATA3, GATAD1, GGPS1, GLIPR1, GMFB, GOLGA2, GOLGA4, GOLIM4, GOSR1, GPATCH8, GPR161, GPR39, GRB10, GSK3B, GSTA1, GSTA3, GTF2H3, GTPBP8, GTSE1, H2AX, H3-3A, H4C3, HAL, HDLBP, HELLS, HEY1, HIF3A, HIPK1, HIPK2, HIVEP2, HMGXB4, HNMT, HNRNPH1, HOMER1, HOXA1, HOXA7, HPSE, HSP90AA1, HSPA4, HUS1, ICAM1, IER3IP1, IFI44L, IFIH1, IFNAR2, IFNB1, IGF1R, IKZF3, IL13RA2, IL6R, IL6ST, IL7R, ING3, INHBC, IRAK1BP1, IRS2, ITGA2, ITGB3, ITGBL1, JUN, KAT6A, KCNK3, KDELR3, KDM2A, KDM5A, KHDRBS3, KIF14, KIF5B, KIR2DS1, KIR3DL2, KLF12, KLF7, KLF9, KLHL2, KLHL28, KMO, KMT2A, KMT5A, KMT5B, KPNA3, KPNB1, KRAS, KRR1, KTN1, LAMA4, LAT2, LEPR, LGALS8, LIMS1, LPIN1, LYPLA1, MACF1, MAP1B, MAP2K7, MARCHF6, MARCKS, MAT2A, MBD4, MCL1, MDM2, ME1, MECOM, MED1, MFHAS1, MID1, MIDEAS, MKRN1, MLEC, MOB1A, MPHOSPH8, MPZL1, MRPL52, MRPL57, MRPS11, MRPS6, MSH3, MTDH, MTF2, MXD4, MXI1, MYH10, MYLK, MYO1B, MYO1C, MYO1F, N4BP2L2, NAA15, NAP1L1, NDE1, NDUFA2, NEK1, NFAT5, NFIB, NFKBIA, NFU1, NKTR, NLRP2, NMRK2, NPEPPS, NPFFR1, NR1D2, NR2E3, NR2F2, NRG1, NRIP1, NRIP3, NUCKS1, OAS1, OPHN1, OPRM1, OSBPL8, PALM2AKAP2, PAM, PAWR, PAX2, PBXIP1, PCBP2, PCDH17, PCLAF, PDE4C, PDK3, PDLIM5, PDS5B, PGF, PHACTR2, PHF20L1, PIGK, PIK3R1, PKN2, PLA2G3, PLA2G4C, PLEKHB2, PLPP3, POGZ, POLH, POLR1B, POU4F1, PPFIBP1, PPIG, PPP1R10, PPP1R12A, PPP2R1B, PRDM2, PRDX2, PRKAR2A, PRKCI, PRPF18, PRPF40A, PRRC2C, PTER, PTGER3, PTP4A2, PTPN2, PTPN4, PURA, PWP1, QKI, RAB14, RAB2A, RAB31, RAB36, RAB3GAP1, RAB3GAP2, RAC1, RALBP1, RAP2A, RAPGEF2, RBBP6, RBCK1, RBFOX2, RBM25, RC3H2, RECK, RELB, RET, RFC5, RGS7, RHOBTB3, RIGI, RIOK3, RIOX2, RNASEH1, RNF115, RNGTT, RO60, ROR1, RPL10, RPL27, RPL27A, RPL35A, RPL37A, RPL38, RPLP2, RPS10, RPS11, RPS19, RPS20, RPS6KA5, RRAGC, RUFY3, RUNX1T1, RYBP, SAG, SASH1, SAT1, SATB1, SATB2, SCAF11, SCAPER, SCARB2, SCD5, SEC14L1, SEC62, SEL1L, SELE, SERINC3, SERPINA7, SERPINB2, SET, SF1, SF3B1, SFRP1, SGCE, SGK3, SH3BP5, SHOX2, SIGLEC6, SKAP2, SKI, SKIL, SLC16A7, SLC17A3, SLC17A5, SLC25A16, SLC26A2, SLC35A3, SLC35E1, SLC35E2B, SLC38A1, SLC39A6, SLC4A7, SLC7A1, SLC7A8, SLIT2, SMAD1, SMAD5, SMARCA4, SMC5, SMN1, SNCA, SNRK, SNRPE, SNTB2, SNX27, SON, SOX4, SP100, SPAG9, SPEN, SPG21, SPN, SPOP, SPTBN1, SRPK2, SRPRA, SRRM1, SRRM2, SRSF11, SRSF7, SSH1, STAG2, STC1, STK3, SUMO2, SVEP1, SYNJ2BP, TACC1, TAP1, TAX1BP1, TBC1D5, TBL1X, TCF20, TCF4, TCF7L2, TDG, TERF1, TFDP2, TFG, TFPI, TGFBR3, TGIF2, TGOLN2, TIMM50, TK2, TM6SF1, TM7SF3, TMCC2, TMEM260, TMEM47, TNFAIP3, TNFRSF10C, TNFSF10, TNFSF15, TNFSF4, TNPO1, TNPO2, TOB2, TOM1L1, TOP2A, TOX4, TPD52L1, TPR, TRA2A, TRAK2, TRAM1, TRAPPC10, TREML2, TRIM33, TRIM38, TRIM44, TSPAN13, TTC3, TTF1, TUBD1, TULP3, TXN, TXNDC5, UBE2I, UBE3A, UBN1, UBXN4, UFM1, UGCG, URI1, USP1, USP13, USP14, USP22, USP33, VCAM1, VEZF1, WAC, WASHC4, WASL, WNK1, WSB1, XRCC2, XRCC6, YWHAB, YWHAE, YY1, ZBTB20, ZBTB43, ZC3H15, ZC3H7B, ZC3HAV1, ZEB1, ZFP36L2, ZKSCAN1, ZMYM2, ZMYND8, ZNF12, ZNF124, ZNF14, ZNF148, ZNF157, ZNF160, ZNF236, ZNF24, ZNF281, ZNF292, ZNF426, ZNF91

Column: pone.0000473.s006.xls-Foglio1-Unnamed_7
Caption: both anti-hCMV antibodies, while 26 genes were simultaneously down regulated by both anti-hCMV antibodies (**Table S5**)  Genes up-regulated by both anti-UL28 and anti-US122 IgG antibodies.(0.02 MB XLS)  Click here for additional data file
Genes (24): ABCG1, CASP7, CCL2, CCL20, CXCL1, CXCL2, CXCL3, CXCR4, DNAJC3, ETS2, HIVEP2, ICAM1, MYO1B, NFKBIA, NRIP1, PLA2G4C, RELB, SELE, SKIL, TAP1, TCF4, TNFAIP3, TNFSF10, VCAM1

Column: pone.0000473.s004.xls-H122_UP_functions_27_07-Unnamed_5
Caption: for adhesion molecules, chemokines, transcription factors and molecules involved in apoptosis (Table 2 and **Table S3**)  Genes up-regulated by anti-UL122 antibodies.(0.04 MB XLS)  Click here for additional data file
Genes (144): ABCG1, ACE2, ADD3, ADGRF5, ANO2, APOL3, ART4, ASNS, BCL2, BIRC3, BPGM, BTG2, CAB39, CASP7, CBR3, CCL2, CCL20, CCNG2, CD69, CERK, CHMP1B, CHRNA1, CHST1, CLDN5, CLEC1A, COL4A1, COL4A2, COLEC12, CSF2RB, CSTF3, CTSS, CX3CL1, CXCL1, CXCL11, CXCL2, CXCL3, CXCL5, CXCL6, CXCL8, CXCR4, DAAM1, DEPP1, DNAJB6, EFNA1, ENTPD1, ETS2, F2RL1, FLT1, GBP1, GRK5, HIVEP1, HIVEP2, HLA-E, HRH1, ICAM1, ICOSLG, IFIH1, IFNGR1, IFNGR2, IL15, IL18R1, IL32, IRF6, ISG20, ITGAV, ITPKB, ITSN2, JAG1, KCNN2, KDR, KIT, LAMC2, LRIG1, LTB, MAF, MAFF, MAP3K8, MCAM, MMD, MMP10, MSX1, MTHFD2, MYCL, MYO1B, NEDD9, NFKBIA, NFKBIE, NID2, NRIP1, OPTN, PANX1, PCDH12, PCK2, PGF, PLA2G4C, PMAIP1, PSAT1, PTGS1, PTGS2, PTPRK, RAPGEF4, RASGRP3, RASSF2, RELB, RGCC, RGS3, RIGI, RND1, RNF144A, SCHIP1, SDC4, SELE, SKIL, SLC12A2, SLC1A4, SLC2A6, SLC39A6, SLC7A2, SOD2, SPIDR, SQSTM1, ST6GAL1, STAP2, TANK, TAP1, TCF4, TCIM, TES, TNFAIP1, TNFAIP2, TNFAIP3, TNFSF10, TNIP1, TP53, TRAF1, TRAF3, TRAF5, TRIM16, UBD, VASH1, VCAM1, WASF2, ZEB1, ZNF140

Column: pone.0000473.s007.xls-Foglio1-Unnamed_1
Caption: while 26 genes were simultaneously down regulated by both anti-hCMV antibodies (Table S5 and **Table S6**)  Genes down-regulated by both anti-US28 and anti-UL122 antibodies.(0.01 MB XLS)  Click here for additional data file
Genes (25): CYP51A1, DKK1, EPS8, FKBP1A, HMGCR, IDI1, IGFBP3, INSIG1, LARP1, LDLR, MSMO1, NMT2, NOS3, NUP98, PCDH7, PKM, PTHLH, RGS4, RRM1, SCD, SDC2, SQLE, THBD, TOX, YWHAE

Column: pone.0000473.s003.xls-H28_DOwN_functions_27_07-Unnamed_5
Caption: Among the 1379 transcripts down-regulated by anti-US28 antibodies (**Table S2**)  Genes down-regulated by anti-US28 antibodies.(0.26 MB XLS)  Click here for additional data file
Genes (1021): A2M, ABCC10, ABCF2, ABL1, ABLIM1, ABRAXAS2, ABT1, ACAD8, ACADVL, ACIN1, ACLY, ACO2, ACTB, ACTN1, ACTR1A, ACTR2, ACVR1, ADAM10, ADAM15, ADGRD2, ADGRG1, ADGRG6, ADH5, ADIPOR1, AGA, AGRN, AHCYL1, AHSA1, AK2, AKAP8L, AKT1, ALDH1A1, ALDOA, ALG13, AMDHD2, AMIGO2, ANAPC10, ANAPC5, ANGPT2, ANKLE2, ANKRD17, ANP32A, ANPEP, ANXA6, AP2B1, AP2S1, APLP2, APP, APPBP2, ARAF, AREL1, ARF1, ARF3, ARF5, ARF6, ARFGEF1, ARFIP1, ARFIP2, ARFRP1, ARHGAP17, ARHGDIA, ARHGDIB, ARHGEF10, ARL2BP, ARL4C, ARPC1A, ARPC4, ARRB1, ASXL1, ATF2, ATF4, ATG4B, ATP11A, ATP1A1, ATP1B1, ATP5MF, ATP6AP1, ATP6V0B, ATP6V0C, ATP6V0D1, ATP6V1B2, ATP6V1C1, AXL, AZIN1, B4GALT1, B4GALT5, B4GALT6, BAG6, BANF1, BAX, BCAT2, BCLAF1, BCR, BECN1, BGN, BMP1, BMP2K, BMP4, BMP6, BRAP, BRD2, BSG, BTBD2, BZW1, C6orf62, CALCRL, CALD1, CALM1, CALR, CALU, CANX, CAPN15, CAPNS1, CAPRIN2, CAPZA1, CAPZA2, CAPZB, CARD8, CAVIN1, CBFB, CCL15, CCN1, CCND1, CCNE1, CCNE2, CCNL2, CCNT2, CCT2, CD151, CD164, CD302, CD44, CD59, CD81, CD9, CD93, CD99, CDC16, CDC34, CDC37, CDC42, CDC42BPB, CDC42EP1, CDC42SE1, CDH2, CDK11A, CDK17, CDK9, CDKN1C, CDKN2B, CDS2, CDV3, CEMIP2, CERS2, CFAP20, CFHR1, CHIC2, CHST3, CIRBP, CITED2, CIZ1, CKAP4, CLCN4, CLDND1, CLEC11A, CLIC4, CLINT1, CLIP1, CLK1, CLPTM1, CLSTN1, CLU, CNBP, CNN3, CNOT8, CNOT9, CNPY2, COA3, COL18A1, COL21A1, COL4A1, COL4A2, COL5A1, COL5A2, COL6A1, COL8A1, COPE, COPG1, COPS7A, COX5B, COX8A, CPD, CPE, CRIP2, CRK, CSDE1, CSF2RB, CSNK1A1, CSNK2A1, CSRNP2, CTBP1, CTCF, CTNNB1, CTNND1, CTNS, CTSA, CTSD, CTTN, CUL2, CUL4A, CUL4B, CXCR4, CXXC1, CYB561, CYB5B, CYP51A1, DAD1, DAZAP1, DAZAP2, DBN1, DCHS1, DCN, DCTN1, DDOST, DDT, DDX18, DDX23, DDX3X, DDX41, DDX49, DEDD, DENND4B, DGAT1, DGKZ, DHCR24, DHCR7, DHX30, DHX38, DKC1, DKK1, DLAT, DLG1, DNAAF2, DNAJA2, DNAJB4, DNAJB6, DNAJC7, DNAJC9, DNASE1L1, DNM2, DNPH1, DPM3, DPYSL4, DRAP1, DST, DUSP5, EBP, EDF1, EDIL3, EFEMP2, EGFL7, EGR1, EHD4, EID1, EIF2AK3, EIF2S3, EIF3A, EIF3B, EIF4E, EIF4G1, EIF5, EIF5A, EIF5B, EIF6, ELL2, ELMO2, ELOVL1, ELP5, EMCN, EMP3, ENG, ENO1, ENTPD1, EP300, EPB41L2, EPB41L3, EPHA2, EPHB2, EPHB4, EPS8, ERCC3, ERF, ERG28, ERI3, ESD, ETV5, EWSR1, EXOC1, EXOC5, EXOSC4, EXT1, EXT2, EZR, F2R, FADS3, FAM193A, FAM89B, FARSA, FASN, FBLN5, FBN1, FBXL12, FBXO38, FCGRT, FDFT1, FEM1C, FEN1, FERMT2, FGD1, FGF18, FGF2, FGFR3, FJX1, FKBP10, FKBP1A, FKBP4, FKBP5, FKBP9, FLI1, FLNA, FLNC, FLOT2, FNBP4, FOS, FOSB, FOXM1, FUS, FYN, G3BP1, GADD45B, GALNT1, GALNT10, GALNT2, GANAB, GAPDH, GATA6, GATAD2A, GBF1, GCLC, GDF15, GDI2, GGA2, GGT5, GLOD4, GLT8D1, GLUD1, GNAI2, GNAS, GNB2, GOLGA5, GORASP2, GPAA1, GPI, GPX1, GPX6, GRB10, GRINA, GRN, GSN, GSPT1, GTF2F1, GTF2H4, GTF2I, GTF3C1, H2AZ2, HACD3, HADH, HAPLN1, HARS2, HBS1L, HDGFL3, HEXA, HHEX, HIRA, HLA-A, HLA-B, HMG20B, HMGA2, HMGB1, HMGB3, HMGCR, HMGCS1, HMGN4, HNRNPA1, HNRNPAB, HNRNPC, HNRNPH1, HNRNPH2, HNRNPR, HOMER3, HOXA10, HPCAL1, HS2ST1, HSF2, HSP90AA1, HSP90AB1, HSPA13, HSPA8, HSPA9, HSPB1, HSPG2, HSPH1, HTR2B, HYAL2, HYOU1, ID1, IDI1, IER2, IFI27, IFITM1, IFITM2, IFITM3, IFNGR1, IFRD1, IGF2R, IGFBP3, IGFBP4, IKBKB, IL13RA1, IL6ST, ILF2, ILF3, IMPDH2, INPP5F, INSIG1, IPO5, IRF9, ISYNA1, ITGA6, ITGB4, ITPR3, ITSN1, IVNS1ABP, JUND, KAT5, KATNB1, KCNAB1, KCTD3, KDELR1, KDM3B, KIF22, KIF2C, KLC1, KLF2, KLF4, KPNA1, KPNA4, KRT7, LAMA4, LAMB2, LAMP1, LARP4B, LDLR, LGALS1, LIPG, LOX, LOXL2, LPIN2, LRP5, LRP8, LSM4, LSS, LTBP1, LTBP3, LTBP4, LYSET, M6PR, MACF1, MACROH2A1, MAD1L1, MAFB, MAGOH, MALL, MAN2C1, MAP1B, MAP2K2, MAP4K4, MAP4K5, MAPK12, MARCHF7, MARCKS, MARK3, MAT2A, MATN2, MAX, MBD3, MBD4, MBNL2, MBTPS1, MCL1, MCM3, MCM4, MCM5, MCOLN1, MDK, MEN1, MERTK, MEST, MFAP2, MFN2, MFNG, MGAT2, MGAT4B, MGP, MICA, MICAL2, MICB, MIF, MKNK2, MLLT10, MMP14, MMP2, MOGS, MORF4L1, MPDU1, MPDZ, MRGBP, MRPL12, MRPL4, MRPS12, MS4A6A, MSH2, MSH6, MSMO1, MT1E, MT1F, MT1X, MTA1, MTRR, MTUS1, MYC, MYDGF, MYH9, MYO1D, MYO6, NAGA, NAP1L1, NAPA, NASP, NCBP2, NCBP3, NCK1, NCOR1, NDRG1, NDRG4, NDUFA10, NDUFA13, NDUFB7, NDUFS7, NDUFS8, NECTIN3, NEDD8, NEDD9, NEK7, NEU1, NFIB, NFIL3, NFYB, NFYC, NID1, NIPBL, NLRP1, NMD3, NME1, NMT2, NNMT, NNT, NONO, NOP56, NOS3, NPEPPS, NPLOC4, NR2F2, NRBP1, NRG1, NRP2, NSD2, NSDHL, NSMF, NUCB1, NUDT21, NUDT3, NUP205, NUP58, NUP98, NUS1, NUTF2, NXF1, OAZ1, OGDH, OGT, OPA1, ORC5, OS9, OSBP, P4HB, PABPN1, PAFAH1B1, PAIP1, PAPOLA, PARN, PAWR, PBX2, PBXIP1, PCBP1, PCBP2, PCDH7, PCDHGC3, PCNT, PDAP1, PDCD4, PDCL3, PDE4B, PDE6D, PDE8A, PDGFC, PDGFD, PDIA3, PDIA4, PEA15, PECAM1, PFDN5, PFN1, PGD, PGK1, PGRMC1, PHB1, PHF10, PHTF1, PI4KB, PIAS4, PICALM, PIKFYVE, PILRB, PKD2, PKM, PKN1, PKP4, PLA2G4A, PLAA, PLAUR, PLD1, PLD3, PLTP, PLXNA3, PLXND1, PNN, POGK, POLR2E, POLR2J, POLR2L, POLR3K, POM121, PON2, PPIB, PPIE, PPIF, PPM1G, PPP1CB, PPP1R12A, PPP1R15A, PPP2R1A, PPP3CC, PPP4C, PQBP1, PRC1, PRCC, PRDX1, PREP, PRG2, PRKACB, PRKAG1, PRKAR1A, PRKCH, PRKCI, PRKCSH, PRKDC, PRMT1, PRNP, PRP4K, PRPF3, PRPF31, PSAP, PSEN1, PSMB3, PSMB4, PSMC3, PSMD3, PSME3, PTBP1, PTHLH, PTMS, PTOV1, PTP4A1, PTPN11, PTPRF, PVR, PXDN, PXN, QDPR, QSOX1, RAB11A, RAB1A, RAB1B, RAB22A, RAB4A, RAB5B, RABAC1, RAC2, RAC3, RAD23B, RAE1, RALGDS, RALY, RANBP1, RANBP2, RANBP9, RANGAP1, RARA, RARB, RBBP4, RBM12, RBM25, RBM39, RBM5, RBM6, RBM8A, RBX1, RCN3, RCOR1, RECQL, RERE, RFC3, RFC5, RGS4, RHBDF1, RHOB, RNASE1, RND3, RNF10, RNF114, RNF13, ROBO1, ROBO4, ROCK1, RPA1, RPL11, RPL13A, RPL18, RPL18A, RPL23, RPL27A, RPL29, RPL38, RPL8, RPLP2, RPN1, RPN2, RPS11, RPS16, RPS24, RPS25, RPS7, RPS9, RRAS, RRBP1, RRM1, RTN3, RYK, S100A11, SAFB, SAP30, SAR1A, SC5D, SCAMP4, SCAND1, SCD, SCML1, SCT, SDC2, SDC4, SDF4, SEC23IP, SELENOT, SEMA3F, SENP2, SENP3, SERF2, SERPINB6, SERPINB9, SERPINE1, SERPINH1, SET, SETD2, SFPQ, SGK1, SGPP1, SGSH, SH3GLB2, SHC1, SHMT2, SHOC2, SHTN1, SIN3B, SIRPA, SIVA1, SLC16A1, SLC16A3, SLC18A2, SLC20A1, SLC23A2, SLC25A1, SLC25A11, SLC25A14, SLC25A37, SLC29A1, SLC2A4RG, SLC30A5, SLC38A2, SLC39A7, SLC43A1, SLC75A1, SLC9D1, SMAD2, SMAD4, SMARCA1, SMARCA2, SMARCA4, SMARCC1, SMC2, SNRNP40, SNRPN, SNW1, SNX1, SNX16, SNX2, SOCS5, SOX18, SOX4, SPG7, SPOP, SPRY4, SPTAN1, SPTBN1, SPTLC1, SPTSSA, SQLE, SREBF2, SRP72, SRPK2, SRPRB, SRPX2, SRRM1, SRRM2, SRRT, SRSF1, SRSF2, SRSF3, SRSF4, SRSF5, SRSF6, SSR4, STAB1, STC2, STIP1, STT3A, STUB1, STX10, STX3, SUGP1, SULF1, SUMO2, SUN1, SUPT16H, SUPT4H1, SUPT6H, SUPV3L1, SVIL, SWAP70, SYMPK, SYNCRIP, SYNGR2, SYPL1, SYT1, TACSTD2, TAF6L, TAGLN, TAGLN2, TAL1, TAPBP, TAX1BP3, TBC1D4, TBCB, TBL1XR1, TCIRG1, TECR, TFCP2, TFDP1, TFPI, TGFB1, TGFB1I1, TGFBR2, THBD, THBS1, THRAP3, TIA1, TIE1, TIMM44, TJP1, TKT, TLN1, TLR4, TM4SF1, TM6SF1, TM9SF1, TM9SF3, TMED2, TMED9, TMEM123, TMEM14B, TMEM185B, TMEM208, TMEM230, TMEM97, TMX1, TNFRSF1B, TNFRSF21, TNS1, TOMM22, TOX, TP53, TPD52L2, TPM1, TPP1, TRA2A, TRA2B, TRAM1, TRAM2, TRB, TRIM28, TRIO, TRMT112, TRPM4, TRRAP, TSC2, TSHZ1, TSN, TSPAN12, TSPAN14, TSPAN3, TSPAN4, TSPAN6, TSPYL4, TTC3, TUBB, TUBGCP3, TXNRD2, TYK2, U2AF2, U2SURP, UBA1, UBA52, UBAP2L, UBE2B, UBE2D3, UBE2J1, UBE2M, UBE2N, UBE2S, UBE4B, UBR5, UBTF, UBXN4, UBXN6, UCKL1, UPF3A, UPP1, USP1, USP22, VAMP3, VCAN, VCL, VPS39, VPS45, VWF, WBP2, WDFY3, WIZ, WTAP, XPA, XPNPEP1, XPO7, YBX1, YBX3, YKT6, YWHAE, YWHAH, YWHAZ, ZCCHC14, ZDHHC13, ZEB1, ZFR, ZFYVE21, ZMYM4, ZNF117, ZNF217, ZNF410, ZNF45, ZNF593, ZNHIT1, ZYX
